Source: Rummagene, which extracts columns of genes from supplementary tables. Genes are given as human symbols even where the study used another organism, and not in the table's order.

Genes (30): ACACB, AFMID, AKAP6, ARHGAP5, ATP1A1, C1QTNF1, CANT1, CBX2, CD2, EGR2, FYN, GDAP2, GRIN2B, ID1, KMT2E, LAMA4, NAMPT, NPAS3, NUS1, PRDM4, PTGFRN, PUS7, SLC16A10, SOCS3, TK1, TLE1, TMEM119, USP30, USP36, WSCD2
Column: media-6.xlsx-potential-Table_S6_Scoring_of_potential_effector_genes_which_show_at_least_one_line_of_evidence_for_type_2_diabetes_T2D_and_one_for_schizophrenia_SCZ
Caption: the outlined six biological lines of evidence that were integrated in an orthogonal manner (**Table S6**)  Table S6: Scoring of all genes within genomic loci that colocalize between type 2 diabetes (T2D) and schizophrenia (SCZ)

Genes (36): ACACA, ACACB, AFMID, AKAP6, ARHGAP5, ATP1A1, C1QTNF1, CANT1, CBX2, CCL4L1, CD2, DHRS11, EGR2, FYN, GAS2L2, GDAP2, GGNBP2, GRIN2B, KMT2E, LAMA4, MYO19, NAMPT, NPAS3, NUS1, PRDM4, PTGFRN, PUS7, SLC16A10, SOCS3, TK1, TLE1, TMEM119, USP30, USP36, WSCD2, ZNHIT3
Column: media-6.xlsx-potential-Unnamed_1

Genes (14): ATP1A1, C1QTNF1, CANT1, EGR2, GRIN2B, ID1, KMT2E, LAMA4, NPAS3, NUS1, PUS7, TK1, TMEM119, WSCD2
Column: media-6.xlsx-likely-Table_S6_Scoring_of_likely_effector_genes_a_subset_of_the_potential_effector_genes_showing_a_total_score_of_at_least_3

Genes (15): ACACA, ATP1A1, C1QTNF1, CANT1, EGR2, GRIN2B, KMT2E, LAMA4, NPAS3, NUS1, PUS7, TK1, TMEM119, WSCD2, ZNHIT3
Column: media-6.xlsx-likely-Unnamed_1

Paper: PMC10615007
